Gene lists read by software from the paper's tables and supplementary files (Rummagene). Names were converted to human gene symbols, whatever the organism studied; row order is not kept.

Genes (8): HK2, GAPDH, LDHA, HK3, BCL2, SLC2A6, BAX, SLC2A1
Column: DataSheet_1.docx-1-Gene
Caption: Quantitative PCR (qPCR) was performed using SYBR green probe and gene specific primers ( **Supplementary Table S2**)  Click here for additional data file

Paper: PMC9134823
